Gene lists read by software from the paper's tables and supplementary files (Rummagene). Names were converted to human gene symbols, whatever the organism studied; row order is not kept.

Genes (943): ABCA12, ABCC3, ABLIM3, ACAN, ACAP1, ACKR3, ACTG2, ADA, ADAM12, ADAM8, ADAMDEC1, ADAMTS14, ADAMTS4, ADAMTS7, ADAMTSL4, ADCY2, ADD2, ADGRE1, ADGRE2, ADM, ADORA3, ADSS1, AGAP2, AHNAK2, AICDA, AIM2, ALDOC, ALK, ALKAL2, ALOX15B, ALOX5, ALPK2, AMZ1, ANGPT2, ANGPTL4, ANK1, ANLN, ANO4, ANXA4, AOAH, APBB1IP, APLN, APOB, APOBEC3C, APOBEC3G, APOBEC3H, APOBR, APOC1, APOC2, APOLD1, AQP9, ARHGAP11B, ARHGAP15, ARHGAP22, ARHGAP25, ARHGAP30, ARHGAP9, ARHGEF39, ARL11, ARRDC5, ASF1B, ASPHD1, ASPM, ATP2B2, ATP8B3, AURKB, AVPR1B, BARX2, BATF, BCL2A1, BHLHA15, BHLHE41, BIN2, BIRC3, BIRC5, BIRC7, BMP1, BRCA2, BRIP1, BTBD16, BTK, BTLA, BTN3A2, BTNL3, BTNL9, BUB1, C11orf21, C11orf86, C16orf54, C19orf33, C1QA, C1QB, C1QC, C1QL1, C1QL4, C1orf162, C2, C3, C3AR1, C4A, C5orf58, CA9, CACNA1F, CADM3, CALB2, CALHM6, CAPN11, CARD11, CARD16, CARD9, CARMIL2, CASP1, CASP5, CATSPER1, CAV1, CAV2, CAVIN3, CCDC88B, CCL17, CCL18, CCL20, CCL22, CCL3, CCL4, CCL4L2, CCL5, CCN5, CCNA2, CCNB2, CCND1, CCNE2, CCR2, CCR5, CCR7, CCR8, CD101, CD163, CD180, CD1D, CD2, CD200, CD207, CD244, CD247, CD27, CD300A, CD300C, CD300LB, CD300LF, CD33, CD36, CD37, CD38, CD3D, CD3E, CD3G, CD4, CD40, CD40LG, CD48, CD5, CD52, CD5L, CD6, CD68, CD7, CD70, CD72, CD79A, CD80, CD84, CD86, CD8A, CD8B, CD96, CDC25C, CDC45, CDC6, CDCA2, CDCA7, CDH4, CDH6, CDH8, CDHR1, CDK18, CDKN2A, CDKN3, CDON, CDSN, CDT1, CEACAM21, CEACAM4, CENPA, CENPE, CENPF, CENPI, CENPK, CENPM, CENPU, CEP55, CES4A, CFAP20DC, CFAP74, CFAP96, CGREF1, CHI3L2, CHIT1, CHRNA1, CHRNA6, CHST13, CHSY3, CIMAP1B, CIROZ, CKAP2L, CLEC12A, CLEC12B, CLEC17A, CLEC2B, CLEC4A, CLEC5A, CLEC7A, CLMB, CLSPN, COL1A1, COL21A1, COL23A1, COL4A1, COL5A2, COL5A3, COL8A1, CORO1A, COX4I2, COXFA4L2, CP, CPA3, CPA6, CRACR2A, CREB3L3, CREB5, CRP, CRTAM, CRYBB1, CSF1R, CSF2RA, CSF3R, CSPG4, CST7, CSTA, CTHRC1, CTLA4, CTSS, CTSW, CX3CR1, CXCL10, CXCL11, CXCL13, CXCL5, CXCL9, CXCR3, CXCR4, CXCR6, CYBB, CYP2J2, CYP3A5, CYTH4, DCANP1, DCLK1, DCLK3, DCSTAMP, DDB2, DDIT4, DEF6, DEPDC1, DEPP1, DERL3, DGKD, DHRS9, DIRAS2, DLGAP5, DLK2, DLL4, DLX1, DLX4, DLX5, DLX6, DNAH11, DNAJB13, DNAJC5B, DNASE2B, DOC2A, DOCK2, DOK2, DOK3, DPEP2, DTHD1, DTL, E2F1, E2F2, E2F7, E2F8, EBF2, EBI3, EDA2R, EFNA3, EGLN3, EHD2, ELAVL4, ELOVL2, EME1, EMILIN2, EN1, ENO2, ENPP2, ENPP3, EOMES, EPHA6, EPO, EPS8L3, ESCO2, ESM1, ETV7, EVI2A, EVI2B, EXO1, F12, F2, F2RL3, FABP6, FABP7, FAM111B, FAM163A, FAM177B, FAM78A, FANCA, FAP, FASLG, FATE1, FBXO39, FCER1G, FCGR1A, FCGR2A, FCGR2B, FCGR2C, FCGR3A, FCHO1, FCMR, FCRL3, FCRL5, FCRL6, FERMT3, FFAR4, FGD2, FGFBP2, FGG, FIBCD1, FKBP10, FLT1, FMNL1, FOXM1, FPR1, FPR3, FSTL3, FUT7, GABRD, GABRQ, GAL3ST1, GAL3ST4, GAPT, GAS2L3, GBP2, GBP5, GDF6, GFI1, GGTA1, GINS2, GJA1, GJC1, GNA15, GNGT1, GNLY, GOLGA7B, GP9, GPA33, GPR141, GPR15, GPR15LG, GPR174, GPR18, GPR19, GPR34, GPR55, GPR65, GPR82, GPR84, GPR85, GPRIN1, GPSM3, GRAP2, GRIK3, GTSE1, GTSF1, GZMA, GZMB, GZMH, GZMK, GZMM, H2AC17, H3C10, HAMP, HAPLN1, HAPLN3, HASPIN, HAVCR1, HCK, HCLS1, HCST, HES5, HFE, HHLA2, HILPDA, HJURP, HK2, HK3, HLA-B, HLA-DOB, HLA-DPA1, HLA-DPB1, HLA-DQA1, HLA-DQA2, HLA-DQB1, HLA-DQB2, HLA-DRA, HLA-F, HLA-G, HLX, HMOX1, HOXC13, HOXD13, HPCA, HRH2, HS3ST2, HSD17B3, HSD3B7, HSF4, HSPB8, HTR1F, HTR7, HTRA4, ICOS, IDO1, IFNG, IGFBP3, IGLON5, IGSF6, IKBIP, IKZF1, IKZF3, IL10RA, IL12RB1, IL16, IL18RAP, IL20RB, IL21R, IL27, IL2RA, IL2RB, IL32, IL4I1, IL7R, IL9R, INHBB, INHBE, IQGAP3, IRF4, IRX3, ISG20, ITGA4, ITGA5, ITGAD, ITGAL, ITGAM, ITGAX, ITGB2, ITK, ITPKA, JAK3, JAKMIP1, JAML, JSRP1, KCNE3, KCNE4, KCNK3, KCNK9, KCNMA1, KCNN1, KIAA0319, KIF14, KIF15, KIF18A, KIF18B, KIF20A, KIF21B, KIF4A, KIFC1, KIR2DL1, KIR2DL3, KIR2DL4, KIR2DS4, KIR3DL1, KISS1R, KLHL6, KLRB1, KLRC1, KLRC2, KLRC3, KLRC4, KLRD1, KLRK1, KRABD3, KRT81, KRT86, KSR1, LAG3, LAIR1, LAIR2, LAMA4, LAPTM5, LAT, LAT2, LAX1, LCP1, LCP2, LDHA, LGALS12, LGALS9, LGALS9C, LGI4, LHFPL2, LILRA1, LILRA2, LILRA4, LILRA6, LILRB1, LILRB2, LILRB3, LILRB4, LOX, LOXL2, LPAR5, LPCAT1, LRRC25, LSP1, LST1, LTA, LY6H, LY86, LY9, LYZ, LZTS1, MALL, MAP3K7CL, MAP4K1, MARCO, MASP1, MATK, MBOAT4, MCAM, MCEMP1, MCHR1, MCM10, MEFV, MEGF11, MELK, MILR1, MKI67, MLC1, MLIP, MLKL, MMP11, MMP16, MMP9, MND1, MNDA, MNX1, MOGAT3, MS4A14, MS4A2, MS4A4A, MS4A6A, MS4A7, MSC, MSH4, MSR1, MTCL3, MTCP1, MUC12, MUC16, MYB, MYBL2, MYEOV, MYH15, MYL4, MYO1F, MYO1G, MYO3A, NCAPG, NCAPH, NCF1, NCF2, NCKAP1L, NCR1, NCR3, NDC80, NEIL3, NEK2, NEK6, NETO2, NFAM1, NKAIN1, NKG7, NKPD1, NLGN1, NLRC4, NME8, NNMT, NOD2, NOL3, NPTX2, NRP2, NT5DC3, NUF2, NUSAP1, NXPH4, OIP5, OLFML2A, OLFML2B, OR51E1, OR51E2, OSCAR, OTOA, OTOF, P2RX7, P2RY1, P2RY10, P2RY12, P2RY13, P4HA3, PADI1, PAQR9, PARP15, PARVG, PATL2, PBK, PCDH17, PCDHB10, PCLAF, PCSK6, PDCD1, PDGFD, PDK1, PFKFB4, PFKP, PGA5, PGF, PHKA2, PIK3R5, PIK3R6, PIMREG, PKD2L1, PKMYT1, PLA2G2D, PLA2G5, PLA2G7, PLAC8, PLCB2, PLD4, PLEK, PLEKHN1, PLIN2, PLK1, PLK2, PLPPR5, PLXDC1, PNCK, PNMA2, POLQ, POU2F2, POU5F1, PPEF1, PPFIA4, PPP1R3C, PPP1R3G, PRAM1, PRAME, PRDM1, PRELID2, PRF1, PRG2, PRIMA1, PRND, PRR11, PRR7, PSMB9, PSORS1C1, PSORS1C2, PSTPIP1, PTCRA, PTGDR, PTHLH, PTPN22, PTPRC, PTPRCAP, PTPRE, PTPRN, PTTG1, PVRIG, PXDN, PYGL, PYHIN1, QRFPR, RAB33A, RAB37, RAB42, RAC2, RASAL3, RASD2, RASGRP4, RASSF2, RASSF5, RBM46, RDM1, REG1A, RELT, RFX8, RGL4, RGS1, RGS13, RGS18, RGS5, RHEBL1, RHEX, RHOH, RIMBP3C, RIMKLA, RIN1, RNASE10, RNASE2, RNASE6, RNASET2, RNF175, RRM2, RSPH9, RUFY4, RUMY4, RUNX1, RUNX3, S100Z, S1PR4, S1PR5, SAMD3, SAP30, SASH3, SCARB1, SCD, SCG2, SCGN, SCIMP, SDS, SEL1L3, SELPLG, SEMA5B, SEZ6L2, SH2D1A, SH2D2A, SH2D5, SHMT2, SHOX2, SIGLEC1, SIGLEC10, SIGLEC12, SIGLEC14, SIGLEC6, SIGLEC7, SIGLEC8, SIGLEC9, SIRPB2, SIRPG, SIT1, SIX1, SKA1, SKA3, SLA, SLA2, SLAMF1, SLAMF6, SLAMF7, SLAMF8, SLC10A6, SLC12A5, SLC16A1, SLC16A3, SLC17A2, SLC17A4, SLC17A9, SLC1A3, SLC1A4, SLC28A1, SLC29A4, SLC2A1, SLC2A14, SLC2A3, SLC2A5, SLC37A2, SLC5A1, SLC6A3, SLC7A11, SLC9A9, SLCO1C1, SLFN12L, SLFN13, SLITRK5, SMIM43, SMPDL3A, SNAP25, SNX20, SORCS3, SOX11, SPAG4, SPARC, SPC24, SPC25, SPI1, SPIB, SPINK13, SPN, SPTA1, ST8SIA4, STAC3, STAMBPL1, STAT4, STC2, SYT12, TAGAP, TAP1, TASL, TBC1D10C, TBX15, TBX21, TBXAS1, TENM1, TESPA1, TEX11, TEX15, TFR2, TGFBI, THEMIS, THEMIS2, TICRR, TIFAB, TIGIT, TIMP1, TIPE2, TLR10, TLR7, TLR8, TM4SF19, TMC8, TMCC1, TMEM145, TMEM45A, TMEM74B, TMEM91, TMEM92, TMIGD2, TMSB10, TNFAIP6, TNFRSF13B, TNFRSF18, TNFRSF4, TNFRSF6B, TNFRSF9, TNFSF12-TNFSF13, TNFSF13B, TNFSF14, TNFSF8, TNFSF9, TNIP3, TNNI2, TNNT1, TOP2A, TP73, TPSAB1, TPSB2, TPSD1, TPX2, TRAT1, TREM1, TREM2, TREML1, TREX2, TRIB3, TRIM9, TROAP, TRPA1, TRPM2, TRPV2, TTK, TUBA3D, TXLNB, TYMP, TYMS, TYROBP, UBASH3A, UBD, UBE2C, UGT1A1, UGT1A3, UHRF1, UNC13D, UNC5A, VASH1, VAV1, VCAM1, VCAN, VEGFA, VIM, VSIG1, VSTM1, VWCE, VWF, WAS, WDFY4, WNT1, XCL1, XCL2, YPEL4, ZAP70, ZBP1, ZNF395, ZNF469, ZNF683, ZNF80, ZNF831
Column: mmc5.xlsx-Top_1000_regulated_genes-Unnamed_21

Genes (944): ABAT, ABCA13, ABCA4, ABCA6, ABCA8, ACKR5, ACOT11, ACP3, ACSBG2, ACSF2, ACSL6, ADAM33, ADAMTS16, ADGRB3, ADGRF1, ADGRF3, ADGRV1, ADH1A, ADH1B, ADH1C, ADRB1, ADTRP, AFM, AFP, AGBL4, AGRP, AGXT, AIF1L, AKAP3, AKR1B10, ALB, ALDH1A2, ALDH3B2, ALDH6A1, ALDOB, ALS2CL, ALX1, AMBP, AMPH, ANGPTL1, ANGPTL3, ANK2, ANKRD2, ANKRD34B, ANO5, ANXA3, ANXA9, AP1M2, APCDD1L, APOC3, APOH, AQP2, AQP5, AQP6, ARG2, ARHGEF38, ARHGEF4, ARL14, ARL4D, ARMH4, ARSI, ASB5, ASCL4, ASIC2, ASPDH, ASPNAT, ASTN1, ATP10B, ATP1A1, ATP2C2, ATP4B, ATP6V0A4, ATP6V0D2, ATP6V1B1, ATP6V1C2, ATRNL1, AVPR2, AXDND1, B4GALNT2, B4GALNT3, BCAS1, BCL2L10, BCL2L15, BDH1, BDKRB1, BEX1, BIK, BMP5, BMP7, BMPR1B, BNIPL, BPI, BSPRY, C10orf90, C11orf16, C12orf56, C16orf89, C1QTNF7, C1orf116, C1orf226, C5orf47, C6orf52, C7, C9orf152, CA10, CA4, CA8, CACNA1S, CACNA2D2, CACNA2D3, CACNB4, CACNG4, CALB1, CALML3, CAMK2A, CAMK2B, CAND2, CAPN13, CAPN6, CAPN8, CAPS, CAPSL, CASKIN1, CASR, CASZ1, CBLC, CBLN2, CCBE1, CCDC160, CCDC181, CCL11, CCL21, CCN6, CCNI2, CCNO, CCNP, CCSER1, CDC20B, CDC50B, CDH16, CDH3, CDH9, CDO1, CECR2, CEL, CEND1, CFAP61, CFAP65, CFAP95, CFHR1, CFTR, CGN, CHAC1, CHD5, CHGA, CHGB, CHIA, CHL1, CHODL, CHP2, CHRDL1, CHRM1, CHST6, CILP, CKM, CKMT1A, CKMT1B, CKMT2, CLCNKA, CLCNKB, CLDN11, CLDN14, CLDN16, CLDN19, CLDN8, CLIC5, CLMP, CLNK, CLSTN2, CLUL1, CNGA1, CNKSR1, CNTFR, CNTN1, CNTN3, CNTN5, CNTNAP5, COBLL1, COCH, COL26A1, COL28A1, COL4A3, COL4A5, COL4A6, COL9A2, COL9A3, CORO2B, CPAMD8, CPEB1, CPN2, CPNE4, CR1, CR2, CRABP2, CRB2, CRHBP, CRIPTO, CRTAC1, CRYAA, CSDC2, CSMD1, CST6, CTNNA2, CTNND2, CTSV, CTXN3, CWH43, CYP11A1, CYP17A1, CYP24A1, CYP27B1, CYP2B6, CYP2C18, CYP2W1, CYP3A4, CYP4F2, CYP4F3, DACH1, DACH2, DACT2, DAO, DAPL1, DCAF12L2, DCN, DDN, DDX25, DEFB1, DEGS2, DES, DHRS2, DIO1, DIRAS1, DIRAS3, DLGAP1, DLGAP2, DMRT2, DMRTC1B, DNASE1, DNASE1L3, DNER, DNMT3L, DOCK3, DOK7, DPEP1, DPP6, DPT, DTX1, DUOX2, DUOXA1, DUSP15, DUSP26, DUSP9, DYDC2, ECEL1, ECRG4, EDN3, EFHD1, EGF, EGFL6, EGR4, EHF, ELF5, ELMOD1, EML6, EMX1, ENOX1, ENPP6, ENTPD3, ENTPD8, EPB41L4B, EPCAM, EPCIP, EPN3, EPS8L1, ERBB4, ERICH4, ERP27, ERVFRD-1, ESRP1, ESRRB, ESRRG, ESYT3, ETNPPL, ETV4, EYA4, F11, F3, F5, F7, FA2H, FABP1, FAM151A, FAM167A, FAM169A, FAM180A, FAM181B, FAM184B, FAM222A, FAM3B, FAM81A, FAXC, FBXO2, FER1L6, FGF1, FGF5, FGF9, FLRT1, FMN2, FMO5, FNDC5, FOLR3, FOXA3, FOXE3, FOXI2, FOXJ1, FOXN1, FREM1, FRG2C, FRMD1, FRMD5, FSTL4, FUT3, FUT9, FXYD3, FYB2, G6PC1, GABRA4, GABRB1, GABRB2, GABRP, GAD1, GAL3ST2, GAL3ST3, GALNT17, GALNT3, GAS1, GATA3, GATA5, GCM1, GCNT4, GCOM1, GFRA3, GGT6, GJA3, GJB3, GLDC, GLOD5, GMPR, GPC3, GPC5, GPM6B, GPR22, GPR27, GPRC5A, GPX2, GRB14, GREM1, GREM2, GRHL2, GRIK2, GRIK5, GRIP2, GRM1, GSTM3, GSTO2, GYG2, HAP1, HBD, HCAR1, HCN2, HCN4, HECW1, HEPACAM, HEPACAM2, HEPN1, HFM1, HHIP, HMGCLL1, HMGCS2, HOXB5, HOXB8, HOXB9, HPCAL4, HPD, HPGD, HPSE2, HRG, HS6ST2, HS6ST3, HSD11B2, HSPA2, HSPB7, IGDCC3, IGF2, IGF2BP2, IGFALS, IGFBP2, IGSF10, IGSF11, IGSF22, IGSF5, IGSF9, IL11, IL20RA, IL33R, IL5RA, INPP5J, INS-IGF2, INSC, INSRR, INSYN1, IRX1, IRX2, ISM2, ITGB6, ITIH2, ITLN1, IYD, KBTBD12, KCNA1, KCND3, KCNE1, KCNH1, KCNH3, KCNIP1, KCNJ1, KCNJ10, KCNJ12, KCNJ13, KCNK10, KCNK13, KCNK15, KCNMB2, KCTD8, KDF1, KHDRBS2, KIAA1549L, KIF1A, KIF5A, KIRREL2, KLC3, KLHL14, KLHL3, KLK1, KLK10, KLRG2, KNG1, KRT23, KRT7, KRT85, KRTAP5-8, KSR2, L1CAM, LAD1, LAMA2, LAMB4, LAMC2, LCN10, LCN2, LDHD, LEFTY2, LGI2, LGR5, LHFPL4, LHX1, LINGO2, LIPH, LIX1, LMO1, LMO3, LMX1B, LONRF2, LRFN5, LRIT3, LRP1B, LRRC2, LRRC43, LRRN1, LRRN2, LSAMP, LSMEM2, LTF, LTK, LUM, LYPD6, LYPD6B, MAB21L4, MAG, MAGEE2, MAGEL2, MAL, MAL2, MAN1C1, MAP3K15, MAP3K9, MAP6, MAPK4, MCCD1, MCF2, MCOLN3, MECOM, MEIOB, MELTF, MFSD6L, MISP, MMEL1, MOXD1, MPP2, MPP7, MPPED2, MRAP2, MRGPRF, MSLN, MT1F, MT1G, MT1H, MT1M, MT1X, MTNR1A, MTTP, MTURN, MUC1, MUC13, MUC15, MUC6, MYBPH, MYH8, MYLK3, MYO3B, MYOZ2, NAP1L2, NAT2, NCAM2, NCCRP1, NCMAP, NDNF, NDST3, NECTIN4, NELL1, NEU4, NEXMIF, NHLRC4, NIPAL1, NKAIN2, NKD1, NLRP2, NOL4, NOS1, NOS1AP, NOTUM, NPHS1, NPM2, NPY5R, NR3C2, NRG4, NRK, NRXN1, NTNG1, NTRK1, NTRK2, NUDT10, NXF3, OGDHL, OGN, OLFM4, OLIG1, OMD, OSBPL6, OVOL1, OVOL2, OXGR1, PACRG, PAH, PAK6, PANX2, PAPPA, PAPPA2, PCBP3, PCDH20, PCDH9, PCDHA11, PCDHA12, PCK1, PCP4, PCSK1N, PCSK2, PCSK9, PDE1A, PDGFRA, PDZRN4, PEBP4, PEG3, PFKFB2, PGAM2, PGPEP1L, PHACTR3, PHF21B, PHYHD1, PHYHIP, PI16, PIGR, PIK3C2G, PIP5K1B, PIPOX, PKHD1L1, PKNOX2, PKP3, PLA2R1, PLAG1, PLCL1, PLCXD3, PLD5, PLEKHB1, PLEKHD1, PLEKHG4B, PLEKHS1, PLG, PLIN5, PLP1, PLPP4, PLPPR1, PLXNA4, PM20D1, PNMT, POF1B, PON1, PON3, POU2F3, PPM1E, PPM1H, PPP1R1A, PPP1R1B, PPP1R1C, PPP1R36, PPP1R42, PPP4R4, PRDM16, PRLR, PRMT8, PROC, PROM1, PROM2, PROX1, PROZ, PRR15, PRR15L, PRR18, PRR5-ARHGAP8, PRRG2, PRSS22, PRSS3, PRTG, PSAT1, PSCA, PTCHD1, PTGDS, PTGER1, PTGER3, PTH1R, PTPRO, PTPRT, PTPRZ1, PVALB, PYGO1, RAB25, RAB3B, RALGPS1, RANBP3L, RAP1GAP, RASD1, RASL11B, RASSF10, RBM11, RBP4, RDH12, REC8, REEP6, RELN, RET, RFPL4B, RGS6, RGS7, RHBG, RHCG, RIC3, RIMBP2, RIMS2, RIMS4, RIPPLY1, RIPPLY3, RNF150, RNF43, RORB, RP1, RPRM, RPS6KA6, RXFP4, S100A14, S100A2, S100A5, SACK1B, SACK1F, SACK1G, SCARA5, SCD5, SCGB2A1, SCIN, SCN2A, SCN2B, SCN3A, SCNN1A, SCNN1B, SCNN1G, SEMA3E, SEMA6D, SERPINA4, SERPINA5, SERPINB7, SERPINC1, SERTM1, SFRP1, SFTA2, SFTPB, SH2D6, SH3GL2, SH3GL3, SHBG, SHC3, SHISA2, SHISA3, SHISA6, SHOC1, SIAH3, SIM1, SIM2, SIX4, SLC12A1, SLC12A3, SLC13A2, SLC13A3, SLC14A1, SLC14A2, SLC15A2, SLC16A11, SLC16A5, SLC16A7, SLC22A12, SLC22A13, SLC22A6, SLC22A7, SLC22A8, SLC25A47, SLC26A4, SLC26A7, SLC29A2, SLC2A12, SLC30A2, SLC30A8, SLC34A1, SLC34A3, SLC36A2, SLC38A3, SLC38A4, SLC44A4, SLC44A5, SLC47A2, SLC4A1, SLC4A11, SLC4A8, SLC4A9, SLC52A3, SLC5A11, SLC5A2, SLC5A7, SLC60A1, SLC6A15, SLC6A16, SLC6A17, SLC6A19, SLC6A4, SLC7A10, SLC7A13, SLC7A4, SLC7A8, SLC9A2, SLC9A3, SLC9A4, SLCO1A2, SLIT2, SLPI, SMCO3, SMOC1, SORCS1, SOST, SOSTDC1, SOWAHA, SOX10, SPAG6, SPINK1, SPMIP5, SPOCK3, SPSB4, SPTB, SPTBN2, SPTSSB, SRGAP3, SSC4D, SSTR5, SSUH2, ST6GALNAC2, ST6GALNAC5, ST8SIA2, ST8SIA5, STAC2, STAP1, STK32A, STRA6, STUM, SUCNR1, SULT2B1, SUSD4, SVOPL, SYN2, SYNE4, SYT1, SYT10, SYT3, SYT4, SYT7, SYTL5, TACSTD2, TAF7L, TAGLN3, TBL1Y, TBX3, TCEAL2, TCF21, TCL1B, TDRD1, TDRD5, TDRD9, TENM2, TENT5B, TFAP2A, TFAP2B, TFAP2C, TFCP2L1, TGM1, THRSP, TINCR, TJP3, TMC4, TMEM132C, TMEM174, TMEM178A, TMEM213, TMEM45B, TMEM52B, TMEM61, TMEM72, TMEM74, TMPRSS2, TMPRSS4, TMSB4Y, TNNC1, TNNI1, TNNT2, TNS4, TOX3, TP53AIP1, TREH, TRIM29, TRIM50, TRIM71, TRNP1, TRPM6, TRPV6, TSPAN8, TTC29, TTC36, TTR, TUBAL3, TUBB2B, TYRP1, UCHL1, UGT3A2, UMOD, UNC13C, UNC5D, UPK1B, UPP2, USP2, USP44, VAT1L, VGF, VIPR2, VIT, VSIG2, VSIG8, VSNL1, VTCN1, VTN, VWA2, VWA3B, VWA5B1, VWC2, WDR49, WEE2, WFIKKN2, WIF1, WNK1, WNK2, WNK3, WNK4, WNT11, WNT2, WNT4, WNT7A, WNT7B, WNT8B, WNT9B, WSCD2, WT1, XK, XKR4, XPNPEP2, ZNF488, ZNF536, ZNF556, ZNF676, ZNF750, ZNF804B, ZNF98, ZNF99
Column: mmc5.xlsx-Top_1000_regulated_genes-Unnamed_23

Paper: PMC10966709 (part 3 of 3)
